Paper: PMC11079022 (part 3 of 3)
Source: Rummagene, which extracts columns of genes from supplementary tables. Genes are given as human symbols even where the study used another organism, and not in the table's order.

Column: 42003_2024_6201_MOESM4_ESM.xlsx-Fig3a-NN-HE-SYMBOL
Genes (1233): AACS, ABCB1, ABCC2, ABCD4, ABHD12, ABHD14A, ABHD4, ABHD5, ABLIM3, ABTB2, ACAP2, ACAT2, ACIN1, ACSS2, ACTB, ACTN1, ADGRE5, ADGRL1, ADPRHL1, ADRA1B, ADRA1D, ADRM1, AFF4, AFG3L2, AGPAT4, AHCY, AHDC1, AHNAK, AHRR, AJUBA, AK2, AK3, AK4, AKAP12, AKIRIN1, AKR1B10, ALDH3A1, ALDOA, ALG14, ALKBH4, ALKBH8, AMD1, AMZ1, ANGPTL4, ANK3, ANKRD11, ANKRD13C, ANKS6, ANLN, ANO10, ANXA10, ANXA2, AP1AR, AP1B1, AP1M1, AP3D1, AP4E1, APC2, APPL2, AQP8, ARAF, ARHGAP10, ARHGAP12, ARHGAP21, ARHGAP26, ARHGAP29, ARHGAP35, ARHGEF1, ARHGEF10L, ARHGEF12, ARHGEF16, ARHGEF18, ARHGEF19, ARHGEF2, ARID3B, ARID5B, ARIH2, ARK2N, ARMH3, ARMH4, ARPC5, ARPP19, ARRDC3, ASCC2, ASH2L, ASPH, ASPRV1, ATAD2, ATAD2B, ATE1, ATG12, ATG5, ATP11A, ATP13A3, ATP2A2, ATP2B4, ATP5F1B, ATP5F1C, ATP5IF1, ATP5MC1, ATXN10, ATXN2, AURKB, B4GALNT2, B4GALT5, BAZ1B, BAZ2A, BBC3, BBS12, BCAN, BCAP31, BCAR3, BCAS3, BCKDHB, BCL2A1, BCL7B, BICD1, BICRA, BICRAL, BIN3, BLID, BLTP2, BLTP3A, BMAL2, BORA, BORCS7, BPIFB4, BRD4, BRIP1, BSPH1, BSPRY, BTNL9, BUB1, C12orf56, C17orf67, C19orf85, C1QBP, C1QL2, C1QTNF8, C1orf105, C1orf116, C1orf52, C22orf42, C6orf141, C6orf89, CA12, CAB39, CACNA1A, CACNA1E, CALCOCO2, CALHM2, CAPN13, CAPNS1, CAPRIN1, CAPZA1, CATSPERE, CAV2, CAVIN1, CBR4, CBX4, CBX8, CCDC124, CCDC47, CCDC69, CCDC73, CCDC83, CCDC85B, CCM2, CCN5, CCNB1IP1, CCNP, CCNT1, CCNYL1, CCT4, CD320, CD44, CD70, CD81, CDA, CDC20, CDC25A, CDC42BPA, CDC42BPB, CDC50A, CDC6, CDCA4, CDH3, CDK5RAP3, CDKN2C, CDS2, CELF1, CELSR1, CENATAC, CEP112, CEP350, CEP68, CEP76, CERS4, CFAP298-TCP10L, CFAP45, CFAP53, CFAP74, CHCHD5, CHD2, CHD4, CHIT1, CHST15, CITED2, CKB, CKM, CLASP2, CLEC16A, CLPX, CLTB, CLUH, CMIP, CNBP, CNTNAP3B, COG7, COL17A1, COL28A1, COLQ, COMMD5, CORO1C, COX20, CPED1, CPM, CPNE1, CPOX, CRACD, CRCP, CREB3L3, CRIP2, CRISPLD2, CRK, CRKL, CRLF3, CRYBA1, CSNK1A1, CSRP1, CTBP2, CTDSPL2, CTIF, CTNNA1, CTNNBIP1, CTNND1, CTPS1, CTRC, CTRL, CTSB, CTSL, CUL4A, CUTC, CUX1, CXXC5, CYB5B, CYFIP2, DAD1, DAGLB, DARS1, DBF4, DCAKD, DCBLD2, DCTD, DCTN6, DDA1, DDIT4, DDR2, DDX10, DDX39A, DDX3X, DDX42, DDX54, DDX55, DDX6, DEDD2, DENND2D, DENND5A, DENND6B, DEPDC5, DERA, DERL1, DERPC, DGKZ, DHRS1, DIDO1, DIP2A, DIP2B, DIP2C, DIRAS3, DISP1, DLG1, DNAH8, DNAJB1, DNAJB12, DNAJB2, DNAJC10, DNAJC3, DNM1L, DNM2, DNMBP, DOCK9, DOT1L, DPY30, DST, DTWD1, DUSP11, DUSP7, DYM, DYNC1H1, DYNC1LI2, DYNLL1, DYNLT1, E4F1, EARS2, EBP, ECHDC3, ECPAS, EDC4, EFCAB5, EGLN3, EHD2, EHMT1, EID3, EIF1, EIF3B, EIF3E, EIF3L, EIF3M, EIF4B, EIF4E, EIF4E2, EIF4G1, EIF5, ELF3, ELK3, ELL, ELP3, ELP6, EMC3, EML6, ENDOD1, ENO1, ENPEP, ENSA, ENTPD6, EP300, EPB41L2, EPHA10, EPHA2, EPHB4, ERC1, ERGIC1, ERI1, ERMP1, ERVH48-1, ESCO2, ESR1, ESYT1, ETF1, ETV2, ETV5, EVL, EWSR1, EXOC1, EXOSC2, F11R, FABP5, FADS1, FAM174C, FAM186A, FAM3C, FAR2, FASN, FAT1, FBLN1, FBN1, FBP1, FBXL19, FBXL5, FBXO28, FBXW11, FCHO2, FCRLB, FEN1, FER1L6, FES, FGD3, FGF1, FGF2, FHIP1A, FIBCD1, FIG4, FKBP15, FKBP1A, FKBP4, FLNA, FLT3LG, FLYWCH1, FMNL2, FNBP1L, FOSL2, FOXK1, FOXK2, FOXO3, FSCN1, FSTL1, FTH1, FTL, FUBP1, FYB1, FZD5, G3BP1, GABARAPL1, GADD45A, GADD45B, GALNTL6, GAS7, GATAD2B, GATD1, GBE1, GCC2, GDF15, GDPD4, GGA2, GIGYF2, GIT1, GIT2, GJA3, GLCE, GLG1, GLI1, GLIPR1L1, GNAI1, GNB5, GNG12, GNG4, GOLGA2, GOLGA4, GOLGA5, GOLGA6B, GOLGA7, GOLM2, GOLPH3, GOT2, GPBP1, GPD2, GPM6A, GPRC5A, GPX4, GRAMD2B, GRHL1, GRHL3, GRIK5, GRIN2B, GRIN2D, GRM8, GRXCR2, GSPT1, GSR, GTF2E2, GTF2F2, GTPBP1, GUSB, H1-0, H2AC15, H2BC11, H2BC13, HAPSTR1, HAUS6, HBE1, HBEGF, HDHD3, HELLS, HEXIM1, HHEX, HIF1A, HIP1, HLCS, HM13, HMBS, HMG20B, HMGA1, HMGA2, HMGCS1, HMGXB3, HMX3, HNRNPA1, HNRNPA2B1, HNRNPC, HNRNPD, HNRNPH1, HNRNPH3, HNRNPL, HNRNPR, HORMAD2, HOXA1, HR, HRG, HRK, HSP90AA1, HSPA12A, HSPA4, HSPA8, HSPA9, HSPB1, HSPE1, HSPH1, HTR1B, HTR6, IDI1, IDS, IFNGR2, IGBP1, IGF1R, IGF2BP2, IGSF23, IGSF3, ILF3, ILRUN, IMMT, IMPDH2, INF2, INPP5A, INPP5B, INSIG2, INTU, IP6K2, IPO7, ISG20, ISYNA1, ITCH, ITGB1, ITGB4, ITPRID2, JADE2, JARID2, JAZF1, JPT1, JPT2, JUN, JUND, KANK1, KATNA1, KATNBL1, KAZN, KBTBD12, KCNAB1, KCNAB2, KCNE4, KCNK18, KCNMA1, KCNS1, KCP, KDM6A, KDSR, KHDC4, KIAA1549, KIAA1549L, KIAA2013, KIF26B, KIF9, KIFC3, KISS1R, KITLG, KLF10, KLF2, KLHL42, KPNB1, KREMEN2, KRT18, KRT8, LAMA4, LAMC1, LAPTM4B, LARP1, LARP4, LASP1, LAX1, LCMT1, LDHA, LGMN, LGSN, LIMA1, LIMCH1, LIPH, LIPK, LMAN1L, LMO7, LOC112694756, LOC400499, LOXL2, LPP, LRBA, LRCH1, LRP11, LRPPRC, LRRC59, LRRC75A, LRRFIP1, LRRFIP2, LTBP3, LTO1, LUC7L2, LYPLA2, LZTS2, MACROH2A1, MAEA, MAFK, MAML1, MANBA, MANF, MAOB, MAP2K1, MAP2K2, MAP4, MAP4K5, MAP7D1, MAP7D3, MAPK1, MAPK13, MAPK8IP3, MAPK9, MAPKAP1, MAPKAPK3, MARCHF1, MARCHF7, MARK3, MARS1, MAST2, MATR3, MAVS, MCCC1, MCM5, MCOLN2, MCPH1, MEAK7, MED15, MED18, MED6, MEI1, MELK, MET, METTL16, METTL2B, METTL5, MICALL1, MKNK2, MLLT10, MLLT3, MMS19, MMUT, MNT, MOB3A, MORC3, MORF4L1, MOSPD1, MOV10, MPP7, MRGPRX1, MRPL34, MRPL4, MRPL42, MRPS10, MRPS15, MRPS18A, MRTFA, MS4A13, MSL1, MSMO1, MTAP, MTARC2, MTCH1, MTCL2, MTDH, MTHFD1L, MTHFD2, MTHFD2L, MTLN, MTOR, MTURN, MXD1, MYBL1, MYBL2, MYCBP2, MYH9, MYL12B, MYO9B, MYOF, MYOZ2, MYPN, NAA25, NAA35, NAA50, NAB2, NABP1, NACA, NANS, NBEA, NBEAL1, NCAPH, NCOA3, NDRG1, NDUFAF5, NDUFB7, NECTIN1, NFE2L2, NFIC, NFX1, NFYC, NIBAN2, NIF3L1, NMD3, NOC3L, NOCT, NOL10, NOL11, NOL6, NOP14, NOP56, NOS1AP, NOSIP, NPC1, NPEPPS, NQO1, NR2E3, NRDC, NRF1, NRP1, NSD2, NT5C, NT5E, NTSR1, NUCB2, NUP133, NUP210, NUP58, NUP88, NUP98, NXN, OR51B5, OR52D1, OR5K1, OSBPL9, OSCP1, OXR1, P2RX4, P3H2, P3H3, P4HA1, P4HB, PADI2, PANX1, PAQR5, PARD3, PARL, PARP4, PATJ, PC, PCBP3, PCLO, PCNX1, PCNX2, PDCD2L, PDCD6IP, PDIA5, PDLIM1, PDPR, PDZRN4, PEAR1, PEDS1, PER2, PEX14, PFDN1, PFDN2, PFKP, PGAM1, PGK1, PGP, PGRMC2, PGS1, PHACTR2, PHACTR4, PHAX, PHB1, PHLDA1, PI4K2A, PIAS2, PIK3CB, PIN1, PIP4K2A, PITHD1, PITPNM2, PIWIL2, PKD1L2, PKM, PKN2, PKN3, PKP1, PLAC8, PLAGL1, PLEK2, PLEKHA5, PLEKHG3, PLEKHG4B, PLEKHG5, PLIN2, PLIN3, PLK2, PLK3, PLLP, PLOD1, PNRC2, POLD4, POLR2A, POLR3A, POLR3B, POLRMT, POU2F3, PPA1, PPARG, PPFIA3, PPIL4, PPP1R14C, PPP1R1C, PPP1R35, PPP1R3E, PPP1R9A, PPP2R1A, PPP2R2A, PPP2R5A, PPP2R5E, PRAG1, PRDM1, PRDM4, PRELID2, PRF1, PRICKLE1, PRKAB2, PRMT2, PRMT5, PRMT7, PRNP, PROSER2, PRPH2, PRR12, PRR16, PRR23E, PRRC2B, PRSS23, PRSS3, PSD3, PSMA5, PSMB7, PSMD1, PSMD12, PSPH, PTGES3, PTGFR, PTK2, PTP4A2, PTPN23, PTPN9, PTPRB, PTPRE, PTPRF, PTPRJ, PTPRM, PUM1, PYM1, QSOX1, R3HDM2, R3HDM4, RAB10, RAB1A, RAB31, RAB7A, RAB7B, RABGGTB, RAC1, RAD1, RAD23B, RAD54B, RALBP1, RANGAP1, RAPGEF1, RAPGEF2, RAPGEF4, RARA, RASAL2, RASGEF1A, RASSF1, RBBP4, RBBP7, RBM26, RBM4, RBPJ, RCC1, RCC2, RDX, REN, REXO1, RFC1, RFC4, RFPL1, RFWD3, RGS4, RGS9, RHBDF2, RHOBTB2, RHOD, RHOF, RHPN2, RIC1, RIMBP2, RIPK2, RIT1, RMC1, RMND5A, RNASE1, RNF126, RNF141, RNF182, RNF185, RNF216, RNF8, RNFT2, ROBO3, ROCK2, ROR2, RPAP3, RPF2, RPL18, RPS10-NUDT3, RPS13, RPS19BP1, RPS4X, RPS6, RPTN, RRAS2, RRM2, RRP12, RSL1D1, RSRC1, RSRC2, RSRP1, RTN2, RTN4, RUBCNL, RUNX2, RUVBL1, RXRA, S100A10, S100A11, S100A6, SACK1B, SAE1, SAMD9L, SAP18, SAPCD2, SARS1, SBF2, SBSPON, SCARB1, SDHAF2, SEC23B, SEC24C, SEC31A, SEC61A1, SEC61G, SELENOW, SEMA4B, SEMA7A, SEPTIN7, SEPTIN9, SERBP1, SERTAD2, SET, SETD1B, SETD5, SETDB2, SF3B3, SFN, SFR1, SFSWAP, SH3KBP1, SH3PXD2A, SH3RF2, SHB, SHD, SHTN1, SIAH3, SIK2, SIL1, SIN3B, SIPA1L3, SIRPB1, SKAP2, SLBP, SLC10A7, SLC15A1, SLC23A2, SLC24A4, SLC25A51, SLC28A1, SLC2A1, SLC2A2, SLC35E1, SLC35F4, SLC3A2, SLC45A3, SLC4A1AP, SLC5A1, SLC6A6, SLC7A7, SLMAP, SMARCC1, SMCO1, SMG5, SMG6, SMIM23, SMIM29, SMPDL3A, SMYD4, SNAP47, SNORC, SNRPG, SNU13, SNX14, SNX32, SOD2, SORBS3, SPAG16, SPC24, SPCS3, SPEN, SPIN1, SPINT2, SPMIP2, SPON1, SPPL3, SQSTM1, SRC, SREBF2, SRFBP1, SRI, SRRM1, SRRM3, SRSF1, SRSF3, SRSF7, SRSF8, SRXN1, SSBP4, SSH2, SSR3, ST6GALNAC1, STAM, STAT6, STC2, STIM2, STIP1, STK11, STK33, STK39, STK40, STMN1, STPG1, STPG2, STRN3, SUGCT, SUMO2, SVIL, SYMPK, SYNCRIP, SYNE2, SYNGR4, SYP, SYT1, SYT5, SYTL1, TACC3, TADA2B, TANC2, TANGO6, TANK, TAX1BP1, TBC1D10A, TBL2, TEAD1, TECR, TEF, TFRC, TGFA, TGIF1, THUMPD3, TIAM1, TKT, TLK2, TLN2, TMBIM4, TMCO2, TMEM120B, TMEM14C, TMEM171, TMEM217, TMEM218, TMEM25, TMEM39B, TMEM45B, TMEM63C, TMEM69, TMEM86A, TMPRSS13, TMTC3, TNFRSF10A, TNFSF4, TNIP1, TNNI3, TOM1, TOMM40, TOR4A, TP53INP2, TPI1, TPRG1, TRA2B, TRAK1, TRIB1, TRIM24, TRIM25, TRIM7, TRIM8, TRPC4AP, TRPM4, TSC22D2, TSEN2, TSGA10, TSPAN1, TTC19, TTC7B, TTLL4, TUBA1C, TUBB2A, TUBB8, TULP3, TULP4, TXNDC17, TYW1, UACA, UAP1, UBAP1, UBAP2, UBC, UBE2D2, UBE2L5, UBE2O, UBE2W, UBE3C, UBE3D, UBE4B, UBP1, UBR3, UBTD1, UBTD2, UCK2, UHRF1, UNC5C, UNC5CL, UPP1, URB1, USP10, USP33, USP4, USP49, USP9X, UTRN, VAPA, VAV2, VCF1, VDAC1, VGLL4, VIM, VMP1, VPS26C, VPS37C, VPS53, VTI1B, VWF, WAC, WASHC5, WDR1, WDR37, WDR38, WFDC3, WNT16, WNT6, XPO1, XRCC6, YARS1, YBX3, YES1, YIPF4, YWHAZ, YY1, ZBTB17, ZBTB2, ZBTB7B, ZCCHC14, ZDHHC18, ZFAND3, ZFAND5, ZFYVE9, ZMIZ1, ZMYND11, ZMYND8, ZNF18, ZNF19, ZNF195, ZNF207, ZNF212, ZNF282, ZNF33A, ZNF365, ZNF385B, ZNF407, ZNF410, ZNF44, ZNF554, ZNF655, ZNF83, ZSCAN20, ZSWIM7, ZYG11B
